Paper: PMC8748251
Gene lists read by software from the paper's tables and supplementary files (Rummagene). Names were converted to human gene symbols, whatever the organism studied; row order is not kept.

Column: CAS-113-334.nxml--Marker
Caption: at RNA levels, PTX3 positively correlated with CD16, MITF, CD163, CSF1R, and RGS1 (Table **8**)  Correlation between PTX3 and other relevant genes in diffuse large B‐cell lymphoma (GSE10846 series)Correlation coefficientCD16MITFCD163IL‐10CSF1RCD274 (PD‐L1)TNFAIP8CASP8FOXP3RGS1MYC
Genes (7): RGS1, CD68, MID1, MITF, CD163, FOXP3, PTX3
